Paper: PMC3683964
Source: Rummagene, which extracts columns of genes from supplementary tables. Genes are given as human symbols even where the study used another organism, and not in the table's order.

Column: v1.xml-Table_6-Gene
Genes (60): MOCS1, LYST, ATP2A1, SLC6A5, FANCI, TG, ABCA12, APAF1, CLDN16, ASS1, EDA, LRP4, FMO3, FECH, SLC35A3, SRY, HEPHL1, RNF11, RASGRP2, GH1, ADAMTS2, SLC39A4, SUOX, OPA3, CHRNE, KDSR, GAA, F8, WFDC1, ACAN, PPP1R13L, EPYC, CLN5, BCO2, MAN2B1, PMEL, ITGB2, HSPA1A, MSTN, NAGLU, MFN2, SLC4A2, MITF, F11, PRKG2, BCKDHA, ISG15, EVC2, SPAST, FBN1, MANBA, TWIST1, KRT5, PAEP, ALX4, MRC2, PYGM, GLRA1, SLC4A1, UMPS
